Source: Rummagene, which extracts columns of genes from supplementary tables. Genes are given as human symbols even where the study used another organism, and not in the table's order.

Genes (29): SYP SHMT2 MDFIC GAPDH ATXN7L3B DCTN5 PPARA GNL1 PFKL NXPH4 SIK2 ALDOC RASD2 FBLL1 GSTO1 FAH ECI1 NPL DYRK3 SDSL P4HB HMGB2 CNPY4 RIMKLA TWSG1 AURKC SNX5 TSPYL2 TCN2
Column: Table_8.XLSX-orange-Unnamed_8
Caption: The complete list of the functional enrichment analysis for non-preserved modules is available in **Supplementary File S8**  The complete list of the functional enrichment analysis of the identified non-preserved modules  Click here for additional data file

Genes (16): RIMKLA PPARA FAH GAPDH GSTO1 SHMT2 NPL P4HB P4HA2 PFKL TCN2 ECI1 SNX5 ZNF470 SDSL DCTN5
Column: Table_8.XLSX-orange-Unnamed_18

Genes (34): ALOX12 ANOS1 ST8SIA6 FAM20B LIX1 EPHA4 IL37 DMP1 MBL2 CD300LG ATP1B4 CYP19A1 GINS4 OMG LHCGR DHX57 RHOJ CNDP1 SLCO1A2 ACOT11 IRAK2 GPC5 MTMR7 CHRNA1 MSS51 KCNRG MMD2 GNG4 CRP AGER DMTF1 C5 IFT80 ANGPT2
Column: Table_8.XLSX-darkred-Unnamed_8

Genes (15): C5 ALOX12 MBL2 IL37 CYP19A1 ATP1B4 IRAG1 MTMR7 LHCGR IRAK2 CNDP1 GNG4 AGER ANGPT2 EPHA4
Column: Table_8.XLSX-darkred-Unnamed_18

Genes (20): IL21R ELMO2 FOSL1 TAB1 ACOX3 STIM1 SDC3 ALDH2 CBLIF NOTCH3 INPP4A RNF31 SSH1 LTBR NCK2 SEPHS1 GADD45G STARD3 FUT4 PTK2B
Column: Table_8.XLSX-darkturquoise-Unnamed_18

Genes (32): PSMD7 PSMD14 STAT1 PSMA3 PSME4 PSMD12 PSMA6 PSME2 PSMB1 POLR2K ITCH PSMA1 UCHL5 CUL2 DCAF13 ABCE1 PSMD5 SSBP1 RARS1 PSMD1 PSME1 MRPL1 PSMA4 TNFSF13B CD53 MRPL13 PSMC6 NIFK PTPRC EIF2S1 BIRC3 PSMC2
Column: fgene-11-00722.nxml--Modules_name
Caption: genes in blue, brown, magenta, purple, darkgreen, red, midnightblue and lightgreen non-preserved modules, respectively (**Table 1**)  List of the highly connected genes in the PPI networks that were constructed based on the hub genes of non-preserved modulesLightGreenWASLAT2MYO1FHCKARHGAP4HMHA1VAV1TMC6KCNAB2SYNGR2TMC8MFNGRASA4SIRPAGLTSCR2SH3PXD2BTM9SF4TMEM160GSE1SBNO2BCL3NEURL1KIF21BPSD4DTX2KCNT1ADRBK1SIPA1ARRB2SCARF1CARD9PWP2PREX1NOL4LCYB5R1POR

Genes (31): JUP RHOC MET ERBB2 YAP1 PARD3 FOXA1 ERBB3 DSG2 CLDN7 CGN KRT8 EZR FYN FHL2 OCLN CCND1 F11R CAV1 DOCK5 PATJ TJP1 KRT7 EPCAM PROM1 KRT18 KRT5 CLDN4 CDH1 ZEB1 DSP
Column: fgene-11-00722.nxml--Unnamed_1

Genes (31): SDHC HSPA4L PHB1 HCCS MRPL4 CDK5RAP1 GCLM COX10 SIL1 ESD PARK7 CAT CDK5 MRPL15 CD68 FECH SORD COQ2 EMG1 MRPL51 ALS2 AMACR ISCU TXN2 ACADM MRPS30 MRPL19 ETFDH MRPS27 GLRX5 GPX4
Column: fgene-11-00722.nxml--Unnamed_2

Genes (35): DUSP1 FLNA RARA CREB3L2 CXCL2 TRRAP CREBBP SREBF2 PLB1 LPIN1 FOSB EPS15L1 ZC3H4 RUNX1 PHF12 SIK1 FOXF1 ACAT2 SRCAP POLR2A NR4A1 SMURF1 PRDM2 FOXO1 CXCL3 ABL1 LSS DAB2 NFKBIA LDLR DUSP2 MAMLD1 ACSS2 SSTR2 NFKBIZ
Column: fgene-11-00722.nxml--Unnamed_3

Genes (25): CD3E GFI1 SKAP1 CD3D CD3G CD6 TRB LAMP3 CD8A GIMAP4 IL16 CD2 GIMAP1 ITK CXCR6 ZAP70 UBD LY6E PRF1 CTSW CST7 LCK SH2D2A CD52 NCOR2
Column: fgene-11-00722.nxml--Unnamed_4

Genes (32): NEDD8 UQCRB COX6A1 NDUFS6 NDUFA6 NDUFA10 COX6B1 UQCRC1 MRPL21 NDUFS7 NDUFC2 IDH3B NDUFA13 NDUFS4 UQCRFS1 NDUFA9 ISG15 ACSF2 MDH2 CYC1 UQCR10 NDUFAB1 NDUFA2 COX5A ACO2 UQCRC2 NDUFB6 DDOST COX7A2L NDUFA12 NDUFB10 COX7A2
Column: fgene-11-00722.nxml--Unnamed_5

Genes (23): TNS1 THBS1 PLCG2 TIAM1 PRKCA CDH26 ARSG GSN IL1R1 CCR6 VCL GRK6 BMF ACTN4 PXN SPSB1 TMEM201 SOCS2 PLPP2 XYLT1 IL1RAP BCL2L11 DGKD
Column: fgene-11-00722.nxml--Unnamed_6

Genes (36): SBNO2 PWP2 TMC8 NOL4L HCK MYO1F PSD4 CARD9 NEURL1 WAS GRK2 VAV1 ARHGAP45 TMEM160 KIF21B POR TMC6 ARHGAP4 LAT2 BCL3 DTX2 GSE1 RASA4 SH3PXD2B TM9SF4 SIPA1 KCNAB2 SYNGR2 SIRPA MFNG PREX1 KCNT1 SCARF1 NOP53 CYB5R1 ARRB2
Column: fgene-11-00722.nxml--Unnamed_7

Genes (30): P2RY8 PIK3R5 SIRPA CD1D ADCY7 DHRS3 SLX1A BCL3 MARCKSL1 PIDD1 PDXK ATP2A3 VAV1 ABCA7 TREX1 SPHK1 ARRB2 WAS PFKM NCOR2 MFNG NECTIN2 CYB5R1 FUT7 SLC46A1 TFEB PER2 CARD9 FES SMAD6
Column: Table_10.XLSX-lightgreen-Unnamed_13
Caption: the functional enrichment analysis results of the modules where they have been assigned to (**Supplementary File S10**)  The complete list of the functional enrichment analysis of the hub genes in the eight non-preserved modules  Click here for additional data file

Genes (214): TIPRL PEX7 RPS6 EIF4A1 TPM4 ABRACL BCCIP UBE2B SP3 TAX1BP1 LMBRD1 RPL23 ST7L EMP3 METAP2 RPL21 CENPC USP16 BTBD10 ZNF382 SMC6 CCDC90B NAMPT RPGR RPL5 PLBD1 KTN1 SLF2 TBC1D15 RNPC3 KATNBL1 TRAPPC13 ACER3 TAOK3 RPL26 ARMCX5 GON7 NUP35 SHOC2 PTPN2 KCTD20 RPS4X THG1L ZNF354A SBDS RBL1 CRY1 WDR44 DDX3X UBLCP1 PALS1 FGFR1OP2 SMC4 RPS8 KIF27 PSIP1 BTBD8 TARDBP PIK3C3 ERGIC2 RPL32 RPL36A PDCD6IP SGMS2 RPL27A GNPDA2 DYNC1I2 PGRMC2 ARPP19 ZRANB2 SLK RNF19A MANBA RPL22 FRG1 DDX20 WDR41 TAB2 DEK KLHL5 UTP14A PAIP1 SPCS2 CCDC112 GPBP1 RPS27 HBP1 SLMAP C1GALT1C1 CSN3 MXI1 TRAM1 RPS24 RALA COG6 UBA3 WASHC4 RPL35A SPAG1 TRIB2 RPS13 PHF14 MACO1 BLZF1 SYF2 RPL22L1 AIMP1 ZNF277 MIER3 RBM3 DHX29 CIRSR IRAK4 ESCO1 CLIC4 DDX19B RPS26 ATP2C1 FBXO3 SEPSECS CEP135 STK3 ZFP62 CLK1 RPL9 DCAF6 USP33 NPEPPS UBXN4 MTF2 TLR3 USP15 EIF2S2 PRPF40A ZCCHC7 RPL37 ATP11B YAF2 CHMP2B ELOVL4 RNF103 RICTOR RPS15A ANTXR2 RLF ATXN3 TASOR BMI1 CERT1 SETDB2 SARNP CYRIB RESF1 RPL4 RPL15 C2CD5 PAIP2 EIF1AX IL15 LRRC8C ARID4B RPS20 TUT7 RETREG1 ZBTB1 CCDC82 DARS1 DDX10 ATG14 CHM RPL17 FAM76B ESF1 UBXN8 RBBP8 EIF3E STK38 TRMT11 TRPC1 STK38L ADD3 MORC3 TAF1D RPL34 BROX GPAT3 HDGFL3 TMEM254 DNAJC3 GPD2 TERF1 OPTN ZNF189 RPL7 VSTM1 BNIP3L UAP1 LUC7L3 RPL23A CHD1 HDAC2 MORF4L2 PELI1 PDS5B ERLEC1 GINM1 CMC4 POLR3F PPM1A ANAPC7 RECQL BAZ1A RP9 HTATSF1
Column: Table_9.XLSX-Hub_Genes-Unnamed_1
Caption: found in blue, brown, magenta, purple, darkgreen, red, midnightblue, and lightgreen non-preserved modules, respectively (**Supplementary File S9**)  The complete list of the hub genes in each module  Click here for additional data file

Genes (460): DNM1L PSMA4 ATP5MK TTC9C AASDH PNPT1 ITCH ARRDC4 TSGA10 DNAJC7 PSMD12 GABARAPL1 TNFSF13B CHCHD1 CMTR2 GLO1 PSMD14 FAM204A ATP1B3 SRPK1 GTF2H1 USP8 ASAH1 FASTKD2 RABGGTB RAB37 FCGR3A LSM5 CALCOCO2 ZUP1 RAD1 ANKRD22 RHOT1 CXCL10 PLA2G4A DRAM1 KLHDC10 SPTSSA TRMT10C CCR5 CNEP1R1 ZNF569 TIAM2 TMEM156 FNTA STAT1 COX7B PLAA LAMTOR3 VDAC3 VPS36 ANKRD26 AKAP7 METTL6 WARS2 SMIM20 P2RY6 MRPS18C PPP2R3C GTF2A2 DUSP11 EIF2S1 BORA NMD3 LEPROTL1 SGK3 FUBP1 YTHDC2 HERC4 AIF1 AK3 CWC27 ODR4 USP14 BCL2L15 PYROXD1 RIT1 LIN9 EVI2B ABITRAM DNAJC2 TAF9 TDRD7 ACSL4 MRPL3 ENPP4 WDR43 MOCS2 ABHD13 RNF170 MFSD8 MMADHC MICU2 LAMTOR5 ALG14 PPIE PGA5 PTPRJ ABCE1 SNX10 ATAD1 ORC2 FKBP3 IDO1 ETFRF1 MRPL13 HSDL2 MILR1 DTX3L CD180 ALKBH3 NIT2 SSX2IP POLE3 PSMD5 PSMA6 TRAPPC6B NUP42 PTPRC MX2 IFT20 HAUS3 TXNDC12 MCM6 GPN3 ERCC8 TICAM2 XPA CIP2A PSMG2 RBM43 NSA2 HERC6 RARS1 IFIT2 COG5 COX14 PSMC2 TFAM RSRC1 RAD51C TRAPPC2 ARHGAP12 EVI2A TXNDC16 TMBIM4 BCL2A1 SRP9 LRPPRC CCNH NUDCD1 KLHL27 CYCS ERCC6L2 PRDM9 GLIPR1 MRPS31 CUL2 RAB28 CASP4 B2M PIN4 LSM8 PTRHD1 CCRL2 ACSL5 DYNLT3 CEP70 PLGRKT ZCRB1 HIGD1A ANXA1 STX8 PSMA3 MSANTD4 ZMYM1 PIK3AP1 TTC14 RAB27A HOMER1 VPS54 TNFSF10 COA5 WSB1 MRPL44 UTP15 ATIC TRMT6 ORC4 CD48 PSME2 COQ10B SF3A3 HSF2 ATP6V1G1 PCGF5 COPB1 PTPN12 CD69 NDUFV2 ZNF770 PAFAH1B2 MRPL1 CCDC66 BTG3 TSTD3P ATMIN USP1 PDK3 MRPL47 CYP20A1 PSMD1 SLC25A16 MRPS21 PARP9 SP110 PSMC6 BBS4 YWHAE NSMCE4A FAS GXYLT1 FUNDC1 ZNF527 PSME4 SLC35E3 PEX13 TOPBP1 FIG4 SSBP1 NDUFB3 ATP5PF TMCO1 CCDC25 ASNSD1 DBF4 SNX14 PSMA1 CTSS RNASEH2B PTGR2 DLD ARMC1 CEP63 RPS27L UCHL5 ZNF677 FAABTP PSTPIP2 FOXS1 RIOK2 INIP ITGB3BP LY96 ANKRA2 RBIS SLC25A32 CASP8 TTC27 URI1 TANK GLDC MFAP3 MED17 RSAD2 FBXO8 PSMD7 CEP20 DBI PPIG CD47 ZMYM6 OCIAD1 TMEM68 RMI1 SUCLG2 PARN JKAMP IFIT1 SLC25A17 NFE2L3 ATP6V1D SOBP PSME1 TCN1 TRIQK TFEC OLFM4 ARL14EP APOOL CD274 SRR COPS4 GCC2 PARP8 CD247 UGCG POC1B RAB18 CCPG1 NPAT BFAR IFIH1 GRAMD1C SMIM14 DRAM2 DCLRE1A TMEM140 RHEB GTPBP10 DCAF13 NUP37 ORMDL1 NSMCE2 STAMBP FYB1 TIMM23 PFDN4 POLR2K HSD17B12 DCAF17 CUL5 KYAT3 XRN2 DEGS1 SPPL2A AIDA PTGES3 STRA6 STAT2 UBE2V1 ATP8B4 PPWD1 FAM114A2 INTS8 MNAT1 TOMM70 OSGEP PPA1 WDR75 CMPK2 SRP14 LAMP2 TMEM167B FRA10AC1 TMEM168 FAM241A TENT2 CHURC1 ITFG1 ECPAS DNAAF10 TXN ETAA1 TXNL1 IFIT3 NDUFB5 FH ECD PRKACB EXOC6 YEATS4 NKAPD1 KYNU CD53 CEP162 TRIM38 HSD11B1 SMARCAD1 SCCPDH LRRCC1 CMC2 UBA5 SSBP2 TAF1A POMP VRK1 SYAP1 GBP5 MCU SLC25A5 GGTA1 FAR2 P2RY14 MTERF1 LRRC40 MANEA IARS2 RAD50 HERC5 USP25 MDH1 HSPA9 EIF4E IER3IP1 SSB NMI AAGAB IL2RB POLB NIFK CRYZL1 DCAF12 CLEC7A LPCAT2 TARS1 CWF19L2 ACBD5 ALAS1 CDKN2AIP CDC37L1 TCFL5 NEK3 HDDC2 PIGH CCDC91 CCDC32 GTF2B CDKAL1 HAT1 RTCA HYLS1 DNTTIP2 SLC66A3 MCMBP ZMYND11 RASGEF1B SLC30A6 EMC7 LBR USP3 PDRG1 KLHL9 BIRC3 CNOT10 TSPAN3 KIFBP NUB1 GOLGA4 SLIRP DCTN6 RABL3 ATP6V1E1 CRIPT SASS6 RHOH GOLT1B GLMN MRE11 GBP4 SP140L TBCC THUMPD3 PSMB1 ALPK1 PLEK GYPC CDADC1 GOLGA7 OPA1
Column: Table_9.XLSX-Hub_Genes-Unnamed_5

Genes (513): EFNA1 ATP10A BEX2 DOCK5 FHL2 CLDN4 SLC9B2 RBMS2 GAPT MAST4 PLEKHG1 CPNE2 TUFT1 KRT80 EML5 SPINT1 ARHGEF5 NIPAL1 KRT5 ITGA2 MRTFB DOP1A TBX3 SRFBP1 SPTBN1 RFX2 IGFLR1 PAK6 GFRA2 PROM2 CAPN14 DLG5 SELE SPTBN2 PEAR1 TRPM4 ZNF584 DIXDC1 ANXA8L1 CGNL1 AMOTL2 SLC6A14 MARVELD2 BACE2 TACC2 NTN4 LBH OSBPL6 ST6GAL1 BAZ2B LRATD1 DPYSL3 ZNF304 GGT1 CXADR RNF223 P2RY12 PTPN21 TAT KANSL1L SLC44A4 LRBA TRAF4 MPZL1 PKP1 TSPYL4 BMP2 ARMC8 ALS2CL RIPK4 CASKIN2 ALDH1L2 CDH1 PAWR LRIG1 DDR1 FYN NRBP2 ADGRL1 ELOVL6 ITPR1 TNS4 CBLC UNC13B BSPRY TCIM MAGI1 TGFB2 KRT8 CAMSAP3 PHGDH KIF13A WWC1 RASEF MYO10 PPFIBP2 ZNF750 LIG4 MMP15 TEAD3 CCNYL1 AKAP6 TRIM29 CSPP1 PPP2R3A PPP1R13L TAF1B SLC7A1 SYT1 IRF6 EHF SULF2 PCDH1 HCST GRHL3 TOM1L1 MOB3B STX3 SLC1A4 PTPN14 PDGFC PHLDB2 ELF3 FBLIM1 ALDH1A3 EXD2 CDC7 GPRC5C LRRC1 TLCD1 CDS1 MALL BCAM TULP3 CLDN1 NAV2 OTUD7B TTC39B PYCR1 LZTS3 CFL2 PCBP4 EVPL PARD3 S100B EPS8L2 PROM1 FAIM LIMA1 EFHD1 S100A2 EPS8L1 SLC16A11 ESRP1 GAB1 AFAP1L2 CRACR2A YAP1 CHMP4C CSRP2 PLAT FGFR1 MTA3 ARFGEF3 DAPK1 MAL2 ZFP57 ACOD1 CDC42BPG PERP ESPN BMP2K CLDN3 DCLK1 MYO1B TJP1 TAF4B TACSTD2 PROSER2 SHROOM3 CCN1 LAMC2 CRCT1 UACA PTPN4 SH3PXD2A PPFIBP1 CLDN6 DENND2D PFN2 FERMT2 IRX5 SYNJ2 CSF2RA CASZ1 GTPBP2 FARP1 JPH1 FNBP1L CD24 BCL9 SPINT2 BCR CCN3 CDCP1 TM6SF1 MISP CYFIP2 LY6G6C RHOU QPCT ARHGEF28 HMCN1 RASAL2 LRATD2 STBD1 EHBP1 CCDC6 TNK1 PLEKHA6 CCL22 TCF7 C2CD2 PTPRF CECR2 DUSP18 PTPRK SH3BP4 ERBB2 AP1M2 MYO5C SORBS2 MYO5B AMOT ST18 CRABP2 CACNA1H PLEK2 SLC20A1 ARHGAP18 ARHGEF16 SCNN1A PALMD TRAF5 SEMA3F FSTL1 NIBAN1 MET PERM1 KRT18 CNN3 CELSR1 SYNE1 TMPRSS4 NYAP2 PATJ KRT23 EPHA1 DCN SACK1G JUP CD22 GATA3 DLG3 PIP4K2C POF1B DSG2 CGN GABBR1 DSC2 SLC38A1 F2RL1 TGFBR3 MID1 IFFO2 ESRP2 DTX4 RAB13 MPZL2 RAB4A SYTL2 NECTIN4 COL6A2 KIAA1191 FBXO32 LSR GABRP DCBLD2 CDC50B YOD1 TES MYO6 RPLP0 SLC7A11 RHOD ADAM28 WFDC2 BDH1 B4GALT3 PLEKHA7 CDKN1C FADS3 ADCY6 KRT19 CCDC39 TP53BP2 N4BP3 FHIP1A VLDLR EPCAM NUMB SNX9 PRKCZ KIF1A SH2D4A CREB5 KRT7 TM4SF1 CBS KCNK1 SCHIP1 TMPRSS2 LAMA5 L1CAM FCGR2B LAD1 MNMIP1 AFF3 KNSTRN YWHAH ETS1 GRB7 KIAA1217 MOB3A HYCC1 AHNAK PKP3 ASNS PRSS8 SDK1 PLLP RND3 PARD6B OSBPL3 TTC39C F3 RCOR3 LYPD3 IVNS1ABP RIMKLB WEE1 RAB27B ZNF436 TMCC3 CRYAB MAP7 RHOC SCEL GUCY1B1 CRIM1 SPNS2 CAVIN3 AFAP1 PRSS23 ATF5 PSAT1 EPAS1 VCPKMT YPEL2 PDZD2 PTPN13 IRX3 TRPV6 NES ME1 PLS3 CLDN7 CAVIN1 ADGRG6 PKP2 GRHL1 CCN2 BCAR3 IRF4 ANXA6 ERBIN PARVA RHOBTB1 YES1 TRIM2 PLXNB1 PNP ARHGAP35 LOXL4 MEIS3 ESYT3 CLDN23 BAIAP2L1 IRS1 GNAI1 RAB25 KREMEN1 FOXA1 SMARCA1 PRRG4 S100A16 ARHGAP29 AXIN2 LMO7 FAM107B F11R TRIB3 TMEM45B DBNDD2 FRMD6 ADGRG1 DKK3 S100A14 CCND1 PRSS22 HR OPLAH TJP3 CASP6 CHAC1 CDCA7L CRYBG2 NEO1 HID1 PLEKHH1 EZR BEND7 ANK3 CAMTA1 USP53 PDLIM1 JMY PGM5 TP53I3 MAGI3 TDRD6 ERO1B CCDC85C FER1L6 HSPG2 USP54 MOG NDRG4 SLC7A8 EPB41L5 EPB41L4B TFAP2A MPZL3 ITGA3 CD109 RRAS2 TC2N ABLIM3 TUBB4A ADGRL2 AFDN SDC1 MYH10 GFPT2 PPL CKMT1A LYST CX3CL1 PODXL A4GALT RDH11 ICMT EMB KRT17 ITGB4 PRICKLE1 ACTR1B ERBB3 PACSIN3 HSPB8 DOCK9 PFKFB2 SOWAHB CDC42EP3 ZBTB10 INKA2 GLTP BICDL2 SCARA3 CAV1 CTSV SPATA6 RNF207 PLCE1 USP43 RASSF2 OCLN PRKRA APBB2 ZEB1 ATG9B RHPN2 PLK2 CST6 MLXIPL NOS1AP EPB41L1 SINHCAF MEGF10 CDK18 GRB10 SMOX DSP
Column: Table_9.XLSX-Hub_Genes-Unnamed_9

Genes (81): GPR155 DCUN1D4 COXFA4 VDAC2 HERC3 SRP72 HSPA14 SERPINB2 NECTIN3 CALU ZNF518A ZHX1 PNRC2 ANO10 OSTC DIS3 LIN7C SLC30A9 SOS2 CLPX OAZ2 UFSP2 ENY2 ACBD6 LYSET C1GALT1 CUL4B HAUS2 SAMD8 SFT2D1 GOLM2 EXOSC9 ACAD11 C2CD3 RAB8B SYPL1 ACTR10 MGAT4A TOX ZNF484 RNF14 TXNDC9 CLASP2 CCNC TMEM41B VAMP4 STT3B PPP1R21 GBE1 SRGN AP3M1 CSTF3 LMAN1 ZNF419 VTA1 NUCKS1 HAUS6 LNPK SCFD1 UFL1 TUBE1 CENPI XRCC4 N4BP2 POT1 INTS13 ABHD18 NT5C2 AK4 ACOT9 PIGY COPB2 ACAA2 N4BP2L1 TMEM167A NR2C1 YIPF5 ZFYVE16 SRP54 ADGB KAT7
Column: Table_9.XLSX-Hub_Genes-Unnamed_13

Genes (38): HOPX ITK CD3E CST7 TBC1D10C LAMP3 LTB GIMAP7 QSOX1 CD3G ZAP70 CD2 F2R MAP3K5 CD3D SH2D2A IL12RB1 IL16 PRF1 TMEM71 MLKL CD8A UBD GFI1 RAB12 GIMAP4 SKAP1 SYTL3 CXCR6 ARHGEF3 CD52 CTSW LCK GEMIN6 CD6 CNRIP1 LEF1 LY6E
Column: Table_9.XLSX-Hub_Genes-Unnamed_17

Genes (35): HIPK3 ATM ZC3HAV1 PPP1R9A GNB4 UHMK1 GATAD1 F8 CEP295 MED13 CDK19 ATP7A ARL5B ITPR2 ZYG11B DENND4C WDPCP AGL LRRC58 ATP1A1 TENT4B PDS5A CFLAR CASP8AP2 IDE MBD5 FAM91A1 XPR1 BBX SENP5 PHTF2 ATRX TPP2 TFRC FEM1B
Column: Table_9.XLSX-Hub_Genes-Unnamed_21

Genes (23): DMP1 ATP1B4 CD300LG ST8SIA6 SLC5A12 ART1 CALHM4 GNG4 UGT3A2 RHOJ SLCO1A2 C5 GPC5 CNDP1 ACOT11 CHRNA1 RUBCNL NRSN2 ANGPT2 MBL2 LIX1 NXPE4 RGS5
Column: Table_9.XLSX-Hub_Genes-Unnamed_25

Genes (15): QSOX2 POLRMT RIPOR1 ITPRIPL2 ANKLE2 GGA1 ZNF385A BAHCC1 NEURL4 GNA12 EMC1 RABL6 FERMT3 TMEM127 SLC8B1
Column: Table_9.XLSX-Hub_Genes-Unnamed_29

Genes (133): ANXA11 TPGS2 STEAP3 SQSTM1 CD9 CCDC107 KIAA1671 PRKCD SORT1 CD276 ADTRP MAP1B MDP1 PLEKHF1 EHD3 TMUB1 HOOK2 ARHGAP9 PDLIM2 ZDHHC9 PROSER3 CLCF1 RBM28 ALDH5A1 ESYT1 PTPRR LMAN2L TNFRSF6B SHANK3 CDK6 UTP4 SHLD2 FCHO1 TNFSF14 IFT22 PLA2G7 ARL6 AOX1 EXTL2 IMPDH2 CSTB ARSK NOC2L NUDT17 LMNA VOPP1 PRPF19 MADCAM1 ATP1B1 FERMT1 NEURL2 ANKRD16 GAMT APIP CLN5 GTPBP8 CEP89 PHF20 HMGA1 CLIC1 CDK8 GNPAT NDRG3 PRMT5 HVCN1 ANKRD66 DHFR TOGARAM1 IQSEC1 MYOM3 PSPH SHE RPGRIP1L POLR1B CPTP CLCN4 AARS1 PLA2R1 KBTBD6 MORN4 GEMIN5 JAKMIP3 XRCC2 SLC31A2 NME6 FMO5 MRPL46 CCP110 ORC3 RASSF4 VWF ECHDC2 NUAK1 METTL17 PICK1 FAHD1 MPP7 SLC19A2 TSPAN6 LY6D NFX1 STX4 MPO ARHGEF12 RFC1 APP ATP6V0A2 TTYH2 MDN1 NKG7 ZNF215 ZNF283 CHEK2 DDHD1 LGALS1 TMEM218 SETD7 CYB5A FAM229A CTTN MYEF2 DBT BRCA1 MYOF CYB561A3 RRP8 CPM CHCHD6 UCHL1 ACSL1 NBEA NAAA CCM2L
Column: Table_9.XLSX-Hub_Genes-Unnamed_33

Genes (59): LRP3 HMG20B SATB1 AIG1 B4GALT6 COXFA4L2 TRIOBP MMP3 CSGALNACT1 SWT1 PCTP LXN ELL2 SEMA3C PRR5L TMEM106B TESK2 KIFC3 EEIG2 KLHL13 ANKRD46 TWIST1 DNMBP ZWINT CCSAP CDC14B ZNF613 TOMM20 DSE SUB1 STRIP2 TMEM215 SIGLEC10 AKT3 SLC13A3 MAP2K1 TTC32 HAVCR2 SESTD1 IDI1 LAPTM4A SPATA20 JAM3 TMEM184C MAPRE3 RTTN ZFAND5 XBP1 PLOD2 SNX25 ARRDC3 OAT CISH RELT HSPA2 LAPTM4B PDE9A CREM DPYD
Column: Table_9.XLSX-Hub_Genes-Unnamed_37

Genes (82): KCNK13 CAPN10 FUT7 TMEM160 LAT2 ZHX3 CARD9 FHOD1 PFKM CD1D SPHK1 SLC16A5 ADCY7 KCNT1 NECTIN2 DOK3 SSBP4 CYB5R1 PDXK ABCA7 MYO1F DHRS3 DYSF DTX2 PTPN7 ARRB2 SBNO2 GSE1 AMPD2 BCL3 PER2 TET3 ATP2A3 SIPA1 IRF2BPL SH2B3 ELK3 PREX1 NCOR2 PSD4 SCARF1 POR TREX1 SIRPA SH3TC1 SUSD6 PIK3R5 NOP53 SLX1A ADAP1 TM9SF4 NEURL1 SMAD6 PIDD1 HCK SH3PXD2B MFNG HSPA12B FES NCLN NOL4L TFEB SYNGR2 MARCKSL1 KCNAB2 WAS MAP3K3 GRK2 TMC6 FNDC10 SLC16A6 NLRP1 HELZ P2RY8 C2CD2L KIF21B ARHGAP45 VAV1 ARHGAP4 LSP1 TMC8 SLC46A1
Column: Table_9.XLSX-Hub_Genes-Unnamed_41

Genes (218): CRYBB1 DGUOK STARD7 SLC7A7 LSM7 SIAE VCAM1 MGST2 TRPV1 MRPL4 SOD1 LRRC25 HEBP1 CDK2AP1 LAMTOR2 BRI3 PDZD11 PM20D1 DAD1 NDUFAF3 TBC1D22B PCCB ZNF511 COA3 LARS2 CIB1 MIMS2 CD84 MPC2 ATG7 AARSD1 TNNI2 ATRAID MTHFD1 SORD KIF13B WDR11 TMEM14C EXOSC1 FTH1 RMND1 NDUFAF7 CCDC124 FTL TUBA1B NAGK PHB1 TMT1A EXOSC7 SUMF1 TOMM5 IRF8 GATB HNMT PGAP2 RPN2 ATP6V1H MGST3 MTFP1 XPNPEP3 USHBP1 SCPEP1 PRDX3 SLC25A20 SIL1 SDHB FGGY RTN4IP1 LAT SLC50A1 TTYH1 TPD52 TEX12 HCN2 ZNF691 PCED1B CAT BABAM1 PARK7 VKORC1L1 MRPS14 FAM120C SIGMAR1 MRPS30 SLC25A38 DCTD GLRX5 TMEM179B NR1H3 TMEM150B GALNT12 ESD TMEM144 TSLIG3A GHITM NPC2 COQ9 MRPS23 RSU1 CNPY2 PPP5C HEXA BBS12 TRIM47 MRPL18 TM7SF3 POGLUT3 GNS TBC1D12 CIDEA CLDN12 MLX SNX3 IL27RA AKR7A2 TIMM22 CDK4 RAD23A ARL6IP5 HIBADH TCTN2 IL11RA CPOX GRHPR CKB LDLRAP1 ERP29 HCCS POLR3K ICAM1 HSPE1 SDHC REXO2 BCAP31 DTNB TCTN3 ALKBH2 FOCAD HSD17B11 RILPL1 THAP11 NENF ACOT8 DNPEP EMG1 MRPL15 RDM1 MTMR1 CEP41 SLC15A3 FECH TMEM225B GALNT10 BFSP2 BCO2 MRPL9 PPP1R7 CD68 HPS4 SEMA4A CDK5 COX10 COA7 PTGES2 PTDSS1 HIGD2A ACADS GALM ACADM MRPS27 DNAJC1 ABHD3 FUT8 ETFDH DYNLL1 ACP5 B4GAT1 GCLM PTPRO CDK5RAP1 GGCX AMACR TMEM147 ISCU MRPS34 VAPB CCNE1 DET1 COQ2 ELOF1 TXN2 MRPL51 TWNK BLVRB ALS2 NME1 TRUB2 CNIH1 CHMP4A PPEF1 HINT2 APRT PCCA AHSA1 GFM1 NNT SLC35A1 MRPL19 RTN3 DEF6 POLR2G CISD1 HSPD1 SMIM11 PTPN18 HSPA4L SLC48A1 PSMB5
Column: Table_9.XLSX-Hub_Genes-Unnamed_45

Paper: PMC7371005 (part 1 of 2)
